Paper: PMC4515824
Gene lists read by software from the paper's tables and supplementary files (Rummagene). Names were converted to human gene symbols, whatever the organism studied; row order is not kept.

Column: srep12573.nxml--Unnamed_0
Caption: **Table 2**  Morphological groups of PBMC and their predominant immunophenotypeTotalCD3CD4CD8CD16CD19CD45CD56CD14
Genes (6): CD14, CD19, CD4, CD8A, NCAM1, PTPRC
